Paper: PMC4965549
Gene lists read by software from the paper's tables and supplementary files (Rummagene). Names were converted to human gene symbols, whatever the organism studied; row order is not kept.

Column: 10.1074_M116.733733_jbc.M116.733733-2.xlsx-miR-30_predicted_Targets-Up_72H
Caption: Supplemental Data
Genes (500): TMEM79, PFKFB4, PDPR, REXO4, AFF4, CHKA, ZNF264, PPP1R15B, KDM6B, MIER3, TRIB3, KIAA1143, RSBN1, UBN2, ZIK1, ZNF543, COG2, HCLS1, GPBP1, ZCCHC4, PER3, ACVR2B, DDIT4, HOXB8, GRB10, SH2B3, PDP2, PURA, ZNF644, DHX36, RAPGEF6, ACBD5, ITPK1, RNASEH1, CLCN4, ZNF594, FBXO32, TBC1D20, TBC1D15, ZXDC, ALKBH1, ZBTB21, CLCF1, CTDSPL2, GORAB, ZNF200, CHMP2B, PUM2, SLC25A36, SEMA6D, SMCR8, DESI2, AKAP10, HACE1, MICB, JADE2, TMEFF1, TMEM192, TTC39A, OSGIN2, ANGPT2, CHD5, LRRC58, TMCC1, TRIM23, CCNT2, AGO2, ANKRA2, ZNF654, EBAG9, SNIP1, RBM33, MGME1, BKGD, NEDD4, MCPH1, ASB1, RMI1, TSC1, KCTD7, WHAMM, SMAD4, ATL2, DGKE, MYSM1, FBXO45, HIVEP2, PAPOLG, ZNF706, ZCCHC14, ZNF529, UBE2O, CDK17, ZNF614, ZNF776, SPIRE1, ZDHHC11, EPC2, PER2, ZNF248, SCYL3, SETD5, ZNF552, ZSCAN29, FCHO2, GOLGA8B, PFKFB2, MBD6, INSIG2, IRS2, SOX11, DIPK2A, TIGD6, ZSCAN18, ZNG1B, WAPL, IRF2BP2, LYST, SCML1, PUS10, MTHFD2L, RNF138, STAG1, PLAGL2, RC3H1, ERCC6L2, CAMK2N1, TUT7, CEP120, BEX4, TMC7, SELENOI, CHMP1B, ZSWIM6, HNRNPA3, MLXIP, BACH1, SLC71A1, ALKBH8, OTULIN, SLC25A34, YTHDC1, ABHD6, ZNF551, RCBTB1, C4orf46, SH3BP5L, PGGT1B, CHD1, PPM1A, ZFYVE26, HAUS2, MTF2, ZXDB, RSL1D1, ZSCAN12, TNPO1, SBNO1, ZCCHC10, FBXL14, PIK3C2B, EAF1, ZNF772, LBR, CLEC2D, CEP170, NR2F2, ZNF419, AGPS, PRDM1, CAPN7, ZNF547, ZNG1F, TMEM97, NT5C3A, USP30, PALM2AKAP2, RNF149, ZNF473, TMEM87A, ZBTB6, PHKA1, ZNF507, BLTP3A, FXN, ZNF544, ZBTB40, YEATS4, ZNF746, ARL10, BMI1, PBRM1, SDAD1, POLE3, NUP58, NFATC3, RRP1B, ZNF318, ATF1, MAP3K2, RBSN, BTG1, IER2, ZNF567, MDM4, CLDN12, SFT2D3, ZNF569, LATS2, WASL, PCGF6, STAM, MATR3, GZF1, ABL2, C1orf174, MMGT1, ZBTB11, MIS12, CENPU, RNF168, RLIG1, LIPG, PCDH10, ZNF737, GOLGA6L9, ZNF566, FEM1A, LONRF1, BCLAF1, B4GALT6, EEIG1, IER5, SOX9, JDP2, ZNF268, PTP4A1, PIGA, RAB32, HECTD2, C8orf76, UBN1, GLCCI1, MAML1, ATP6V1B2, NEDD4L, CNST, SLC7A11, NEK4, DGKD, UBQLN4, DDX52, SLF2, TNRC6C, DCP2, ERRFI1, FNIP2, DCAF17, TP53BP2, WDR33, MIDEAS, MYO18A, ABCE1, ZFX, SAP30, PHETA1, MTX3, OTUD4, ZNF649, FIGNL1, ZBTB34, SLC12A6, PAXBP1, MED6, WDR43, FAXC, CYLD, EDC3, NIPA1, UAP1L1, SLC9A8, SPEN, PPIL4, BNC1, PRRT2, DCAF16, TSPYL4, ASXL1, DYRK1A, RRAGD, BRD1, DCUN1D3, SLC6A9, STK38L, UBE2J2, KTI12, TMEM209, BOD1L1, SLC7A5, OTUD6B, GTF2H1, RPUSD4, KMT2C, KCTD5, RMND5A, CHD7, CEP350, ZFHX3, RNF169, DNAJC9, TRIM33, NRP1, ZNF770, RRN3, ZFP91, PPP1R2, FUCA1, ZCCHC2, ZNF286A, SPART, RNF146, MTF1, CCDC142, GIGYF1, ZBTB39, MTDH, SMAD1, HERC2, GCLC, BRAP, KCNAB1, PDE4D, LYPLAL1, RHOB, RNMT, WIPF1, TRPM7, ESF1, RGPD6, SETD4, NAA38, AASDHPPT, NR1D2, PTPDC1, CHST3, ZNF20, ZNF33A, ZNF585B, TMEM161B, ALG10B, GOLGA6L10, RSAD2, BRWD1, MIMS1, KMT2A, LARP4, CLASP2, SMIM15, ZNF805, CYP20A1, UPF2, CNOT7, ZNF555, NRBF2, FOXK1, ZBTB24, ALPK3, JUNB, MED20, DAGLB, LARP1, MSANTD4, INTS2, TSEN15, PATL1, SPON1, ZBTB44, ZNF761, TGDS, LYSMD3, ASB7, LRRC15, THAP12, ZNF585A, SLC38A1, TULP4, SNX30, HPS4, MIEF1, POLR1F, ANKRD12, MEX3B, SYBU, GAN, RFFL, CPEB4, WBP4, NDUFAF4, WDR89, STK4, DMTF1, E2F7, ATAD2B, INO80D, PDZD2, FOXN2, ZBTB10, ELL, RNF114, ZNF48, FHOD3, ZCCHC3, TRAPPC10, ZNF33B, ZNF510, AP1AR, ZDBF2, FYRD1, RBAK, TAB3, RNF103, ZNF845, RBM15, PYROXD1, MOSMO, TRIAP1, DMAC1, DGKI, GTPBP10, MFHAS1, ZBTB43, PHC3, PDCD2, SLU7, ZSCAN22, ARL5B, KLHL24, DZIP1L, ENPP4, MAP1LC3B, CCDC174, TXLNG, DCP1A, ABHD5, CCPG1, TADA2B, CHORDC1, SIRT1, GOLGA1, ZMYM5, DDX46, ZNF133, SLC35D1, DET1, ANKHD1, CEP76, IGF2R, MAFG, RND3, ARHGAP32, ZNF568, FOXRED1, TRA2B, USP37, HDAC9, YOD1, CELSR3, GMEB2, SLC5A11, ZNF470, ZC3H12C, RSAD1, MEX3C, REV1, SETD1B, GNPDA1, SH3RF1, SLC22A5, PAAF1, STRN, CRCP, AVL9, CCDC117, DBF4, SNX16, PPTC7, MYLIP, HOXD8, EIF5, PPP1R18, AP4E1, C15orf40, RCHY1, ESCO1, RPP30, KLF11, ZNF605, ADO, ZFAND1, ADNP2

Column: 10.1074_M116.733733_jbc.M116.733733-2.xlsx-miR-30_predicted_Targets-Up_48H
Caption: Supplemental Data
Genes (383): EPC2, RAB32, ZC3H12C, ZFAND1, ZFHX3, DNAJC9, PRRT2, BKGD, MICB, BOD1L1, FAXC, SMIM15, OTUD4, C15orf40, HCLS1, RRAGD, RSAD2, RPP30, ANKHD1, ALG2, REXO4, GLCCI1, BCLAF1, DDIT4, KCNAB1, TRPM7, ZSCAN18, MIDEAS, GRB10, C17orf75, ZNF551, ZNF772, NEDD4L, FIGNL1, SEMA6D, JOSD1, MED6, ZNF543, DYRK1A, HOXD8, ZNF585B, SMDT1, CAPN7, ARHGAP32, IGF2R, ZBTB46, ZNF746, TRIM33, CNST, HECTD2, CNOT7, ZNF268, CLDN12, DET1, HPS4, SMCR8, COMMD2, MCPH1, GIGYF1, FBXO32, SLC5A11, CCDC174, LBR, ASXL1, ZBTB40, BRWD1, NUP58, BRD1, TP53BP2, DMAC1, PCGF6, ACVR2B, AVL9, ZNF510, PER3, INSIG2, PPP1R2, ZNF470, KMT2C, UBN1, SLC71A1, EEIG1, ZNF594, BMI1, ZNF528, YOD1, CYLD, DCAF17, ZDBF2, ALG10B, E2F7, SPON1, ZNF286A, PPP1R15B, CHD5, DBF4, PYROXD1, TMEM192, MIMS1, ABHD13, ZCCHC14, CCPG1, DCP2, RRP1B, MAML1, ZNF569, ZNF318, DZIP1L, ZNF33B, ZNF737, PHC3, FYRD1, CEP76, ATAD2B, SNIP1, RBM15, CD99, RGPD6, SLC25A34, ZDHHC11, GCLC, AP4E1, PDE4D, PTPDC1, SETD4, TTC39A, WBP4, TMEM97, RPL37, ING5, BTG1, JADE2, MAP3K2, MATR3, ZNF605, CEP120, ZNF555, SLC7A5, TSPYL4, RCBTB1, SLC22A5, ZNF805, CHKA, JDP2, ZNF552, KCTD5, SCML1, GNPDA1, INTS2, PFKFB4, GMEB2, ZMYM5, ENPP4, TRIAP1, ZNF48, DMTF1, BRAP, ABCE1, TGDS, MED20, RNF103, ARL5B, SETD5, ALKBH8, DCUN1D3, TMEM161B, MDM4, ALKBH1, PURA, MYLIP, DGKI, PDPR, NRBF2, PAXBP1, RBSN, PALM2AKAP2, EIF5, MOSMO, ZCCHC2, ZNF529, KMT2A, EAF1, LONRF1, LIPG, ADNP2, ZNF200, TMEM209, ATAD1, STAG1, RND3, RBAK, ZNF614, KLHL24, ZBTB11, RBM33, HOXB8, KTI12, KCTD7, RNF168, MIEF1, LRRC15, ZNF133, AKAP10, HNRNPA3, SNX16, WDR33, CLCF1, ZCCHC4, SLC6A9, CENPU, HDAC9, RNMT, FUCA1, ZIK1, SLC7A11, ZNF770, PFKFB2, SIRT1, GOLGA6L10, TADA2B, FOXK1, ANKRA2, FOXRED1, FNIP2, CHST3, TMEM79, TRA2B, STAM, HERC2, ZNF20, RRN3, RNF7, PDCD2, SBNO1, RMI1, PPM1A, GAN, PTP4A1, ZNF649, MIER3, MTHFD2L, IRS2, GZF1, ACBD5, ZXDC, DCAF16, ZBTB10, UBE2J2, NT5C3A, GPCPD1, OSGIN2, ZSCAN29, C1orf174, MGME1, GTF2H1, CCDC117, CHMP2B, USP37, SETD1B, DIPK2A, YTHDC1, LATS2, ZFX, KDM6B, ZXDB, PIGX, PUM2, ZNF544, INO80D, WDR43, BEX4, CELSR3, ZSCAN12, ADO, ZCCHC3, WASL, ZBTB43, SLC9A8, RPL27A, KIAA1143, LRRC58, CCNT2, WHAMM, BNC1, RAPGEF6, ZNF585A, RC3H1, CHD7, TNPO1, SYBU, FOXN2, AGO2, COG2, SFT2D3, CRCP, TNFRSF10B, MTX3, MYO18A, PLPP5, DGKD, DGKE, HACE1, ATP6V1B2, PIK3C2B, ELL, TBC1D20, CLEC2D, ZNF567, CLCN4, LARP1, ZBTB34, KLF11, MAFG, CHURC1, BACH1, RLIG1, TSC1, SPIRE1, UBN2, GPT2, DESI2, GOLGA8A, B4GALT6, SLC25A36, MMGT1, ZNF776, SLF2, ALPK3, AASDHPPT, C19orf12, ZNF248, PPTC7, TAB3, FBXL14, RORA, TRIM23, GORAB, ZSCAN22, ANKRD12, MSANTD4, TMEM87A, EBAG9, TRIB3, ZBTB6, RNF138, ZNF473, TSEN15, ZNF547, RMND5A, ZNF568, AFF4, BLTP3A, ZNF419, SCYL3, AP1AR, SMAD1, MIS12, CLDND1, SOX11, MTDH, MAP1LC3B, GOLGA6L9, CHD1, RSAD1, C4orf46, DAGLB, NANP, NR1D2, CAMK2N1, RNF149, PIGA, PER2, C8orf76, YEATS4, REV1, PPIL4, RNF114, PUS10, CTDSPL2, CEP350, TMEM33, GOLGA1, ABHD6

Column: 10.1074_M116.733733_jbc.M116.733733-2.xlsx-miR-30_predicted_Targets-Up_24H
Caption: Supplemental Data
Genes (169): ZNF133, ZDHHC11, USP37, SLC25A34, LRRC15, MIMS2, DYRK1A, DMTF1, PUM2, CCNT2, TTC39A, SLC7A11, ZNF568, KMT2C, RBM33, ZNF419, ZNF649, FIGNL1, ZFAND1, SYBU, PER3, ANKRA2, GMEB2, CCDC174, ALKBH8, PDPR, TSPYL4, CHML, ZNF805, MATR3, ZBTB34, CBS, ZFX, MYBL2, MSANTD4, ZNF552, GPCPD1, ABCA1, BRD1, RAPGEF6, PCGF6, RRAGD, SETD4, NRBF2, KDM6B, ERMAP, RBAK, RNF114, GOLGA1, CELSR3, ZBTB46, DCAF16, ALPK3, RND3, RCAN1, FOXK1, AP1AR, RNF138, HCLS1, GAN, BMI1, MAFG, ATF1, CRCP, GRB10, CYLD, ZSCAN12, PYROXD1, FBXL14, DZIP1L, E2F7, HNRNPA3, C4orf46, PTP4A1, HAUS2, CENPU, YEATS4, ZC3H12C, HECTD2, NUP58, ZNF614, ZNF547, EIF5, B4GALT6, TRIB3, ZNF605, PER2, MYLIP, ZCCHC4, PFKFB4, MIS12, PDE4D, WHAMM, ZNF770, JDP2, CHD5, ZNF268, ZNF473, SLC5A11, ZNF594, SERPINE1, BNC1, ADNP2, ZNF551, PTPDC1, UBE2J2, BKGD, TSEN15, DDIT4, CHD1, ZNF555, WDR43, LONRF1, CHD7, BLTP3A, ZSCAN29, ARL5B, BRAP, TMEM87A, GORAB, SLC9A8, GPT2, ZIK1, KLF11, DESI2, C15orf40, ATAD1, INTS2, NT5C3A, UBN2, TADA2B, WBP4, FOXRED1, NR1D2, TBC1D20, ZCCHC14, KCNAB1, MMGT1, YOD1, CLCF1, SLC6A9, PRRT2, EPC2, C1orf174, ZNF48, SPON1, ZNF200, TMEM79, TMEM209, ZXDB, HOXD8, ZNF544, RBSN, ZNF470, TNFRSF10B, NANP, ZNF567, ABCE1, SLC7A5, BCLAF1, ZNF543, SLF2, SNX16, ALG10B, ING5, SCML1, IRS2, CAMK2N1, ARHGAP11A

Column: 10.1074_M116.733733_jbc.M116.733733-2.xlsx-miR-30_predicted_Targets-Down_72H
Caption: Supplemental Data
Genes (394): MXRA5, CACHD1, AFF3, NEXN, CCDC186, RUNX2, ATP7A, DTWD1, NID1, RNF170, SEMA6A, TACR1, GORASP2, ELFN2, EEF2K, ADAM19, PRRG1, GNB4, GALNT10, NSG1, KRTAP1-5, DNAH5, TANGO6, AGL, GM2A, TMEM47, DOCK7, SGMS2, ACP2, SLC39A11, DLL4, AFAP1L2, RALGPS2, UACA, DCAF7, HEATR5A, DOCK1, STXBP1, ASCC3, NFAT5, RASGRP3, HECW1, ABCC10, NTM, ZCCHC24, PGM3, TMOD2, VAT1L, TMEM165, CAT, DHRS1, MON2, GLRB, ACTN1, STK39, MYH9, DYNLT3, TMEM35A, PLIN3, TTC28, LEPR, NT5DC1, ENDOD1, EPHA5, PPIP5K2, ZDHHC21, SMAP2, LDHA, ADGRA2, USO1, GYG2, CDK6, MICAL3, ARID5B, P4HA1, KLF12, ITGA5, SH3PXD2A, MOV10, RAB4B, ANLN, ADAMTS5, MSI2, RASA1, TIMP3, NLN, SEMA5A, APBB2, GPX3, ELL2, ARPC5, EPB41L2, NRK, MAN1A2, SNAI2, GSTM1, RAVER2, APAF1, NAALADL2, ATRN, TRIM62, MOB1B, FAM8A1, GBP1, AMOTL1, CSAD, VPS26B, GPR180, PRR5L, TTYH3, NUCKS1, TMEM168, MED14, TENT5C, WDR7, PLXNA1, IFFO2, PITX1, SCD5, TUBGCP5, ANTXR1, FNBP1, CALD1, GALNT2, COL13A1, LIMCH1, SLC4A7, APOL6, AHNAK, GPR155, EXOC4, RPS6KA2, KIAA0513, ATP11C, TXNDC15, RAB3D, CUL4B, IDH1, FOXL2, LRCH2, OLFML2A, BDNF, PDE6D, FKTN, HIP1, CHL1, EPN2, ITGB1, GGCX, UPRT, MYO1C, SLC5A3, WDFY2, PXK, DDHD2, LMO7, PAM, CACNA1C, EXOC6, PITPNM2, PLXDC2, DDX60, PDE5A, FNDC3B, NRBP1, SEC24D, SIDT2, NPFFR2, H6PD, GNAI2, OXR1, SH3KBP1, ITPR1, DSEL, ST3GAL5, FOXL2NB, TMEM87B, MPI, LARGE1, PGM2L1, CCDC50, LRP6, NLGN1, ZFYVE21, TEX2, MTHFD1, FAM219A, TMEM181, TBC1D24, STC1, ATRNL1, HECW2, VASH1, DPY19L3, RALGDS, SSX2IP, RGL1, TMTC3, ZBTB18, ARL4C, PHLDB2, COL5A2, CYB5B, NACC2, SNTB2, EDIL3, LRATD1, ADGRL3, LIFR, ITGA6, SCAMP1, CARHSP1, SAMD4A, STIM2, KLHL29, ALDH2, AR, SUCLG2, ADRB2, IL6ST, ANO4, EML4, KATNAL1, MAP7D3, TM7SF3, SPTLC2, GRIN2A, HMCN1, TGFBR2, PKNOX1, CAVIN2, WDR1, WNT5B, RAB10, PFN2, TBC1D1, SMIM14, AP3S1, NDUFA10, SOX4, RAB3B, HEMK2, CCDC14, GALNT7, GLUD2, VAV2, EGFR, NT5E, SDC2, GLCE, ADAMTS9, PON2, TSPAN11, DPYSL3, HIVEP1, USP46, GBP3, EPB41L5, CYB561, WWTR1, ERLEC1, HYCC1, SLC6A6, SYNC, LPP, SANBR, RBM43, MARCHF4, CFDP1, SSBP3, CNTN4, VCL, PTPN13, GLUD1, DGKQ, PGM1, COTL1, PLCB4, GPR108, PLEKHH2, KLF9, TRERF1, MMD, DHTKD1, SEPTIN8, EPHB2, AHCY, EEPD1, MAGI2, RECK, MID1, FZD2, ABR, DIXDC1, TCTN3, ERAP1, KIAA0040, C2CD2, BDKRB2, MICU3, JAK1, CTHRC1, TTLL7, MARCKSL1, RBM3, SSH2, MRTFB, ITGA4, GRK5, PLEKHG2, HIPK2, ACTR1A, GXYLT1, NIPSNAP3A, TBL1X, PNKD, AP2A1, ARHGEF6, ZNF117, VIM, PRKACB, TMEM242, VPS53, PDE11A, TGFBR3, SEPTIN6, CLSTN2, CAMKK2, SYNPO2, GFRA1, DIPK1A, SLC41A2, LOC728392, TMEM26, IQGAP1, LOX, PMPCB, RCOR1, ATXN1, PPIL2, TPM4, PPP2R1B, WDR47, NALF1, STS, VPS29, SPCS3, RTL10, SHISAL1, BID, MICAL1, TMEM135, SNX29, RGS2, TMTC1, IQCK, MYO1E, TP53INP2, PIEZO2, ZNRF1, LHFPL2, GALNT6, ARRDC4, PSD3, SCUBE3, FAM43A, HGSNAT, STRIP1, PSTPIP2, ANKRD52, EVI5L, GJA1, COL12A1, DDAH1, PDGFRB, SCN3A, MCTP2, SLC66A3, OXTR, ADAM9, THSD4, AP1B1, ARB2A, CCN4, PTGS1, SCN2A, MBOAT1, STX12, PI4K2B, SEMA3A, CZIB, TP53, TRPA1, TLN2

Column: 10.1074_M116.733733_jbc.M116.733733-2.xlsx-miR-30_predicted_Targets-Down_48H
Caption: Supplemental Data
Genes (372): BDNF, ZCCHC24, NLGN1, ZNF445, PLCB4, VIM, KATNAL1, GXYLT1, TRERF1, DTWD1, OXTR, CCN4, RALGPS2, STRIP1, GBP3, DOCK1, DRP2, PGM2L1, NRBP1, TOPBP1, MAGI2, VPS29, CCDC50, WNT5B, NEXN, TMTC1, PRRG1, FAM219A, SANBR, MRTFB, SNX29, SHISAL1, WWTR1, ANO4, TMTC3, WDR1, IL21R, PLEKHH2, NRK, EXOC4, IDH1, EXOC6, EPHB2, ELFN2, SLC36A1, PCDH9, ATP11C, BID, LIFR, PLIN3, ENPP1, PIK3CD, RPGRIP1L, SIDT2, MYO1C, SYNC, SEC24D, MOV10, ARHGEF6, NLN, C2CD2, FBXO21, DNAH5, MTSS1, TTYH3, MICAL1, PDE6D, ADRB2, HECW2, TMEM87B, TTC28, CDK6, ACTN1, CBLB, TTLL7, NPFFR2, RGL1, AGL, TMEM242, GPR180, SCUBE3, ITPR1, SOX4, CCDC14, TACR1, IL6ST, DOCK10, MAP7D3, HYCC1, KIAA0040, EGFR, ARPC5, HIPK2, MOB1B, CYB5B, MON2, TGFBR2, VAV2, TMEM35A, EPB41L2, GLCE, TRIM44, PPIP5K2, JAK1, ATP7A, PLXNA2, NREP, WDFY2, VASH1, TLN2, GALNT1, CAT, RBM43, LMO7, COG6, LEPR, RBM3, ZDHHC21, GRIN2A, DNAJC13, PTPN13, NACC2, CFDP1, TBC1D24, RASA1, CAND1, KCNMA1, DACT1, SSH2, SCN2A, GALNT10, TMEM181, FAM43A, ADAM12, GLRB, FAM8A1, EPHA5, PPP2R1B, MICU3, KRTAP1-5, APBB2, ANKRD52, TP53INP2, MME, LDHA, PMPCB, VPS36, GJA1, GNB4, SLC41A2, LRCH2, HIVEP1, NAV1, ERLEC1, TRPS1, EVI5L, TIMP3, TSPAN11, MCTP2, DIXDC1, SYNPO2, PHLDB2, RCOR1, MARCHF4, SEMA3A, PDGFRB, NEK1, VPS53, HGSNAT, PI4K2B, NT5DC1, ADAMTS9, SLC39A11, CYB561, MYO1E, TBC1D1, IFFO2, EHBP1, SEPTIN8, SNAI2, IQGAP1, NTM, CLCN5, DSEL, SLC5A3, CUL4B, RAB3B, BAHD1, PIEZO2, TMEM168, UACA, ENC1, ITGA2, ANLN, EPB41L5, TUBGCP5, UPRT, LARGE1, ABR, TENT5C, SCRN3, ETNK1, VAT1L, SMIM14, MARCKSL1, AP2A1, AMOTL1, MXRA5, ARL4C, STC1, ATOSA, HECW1, AHNAK, ATRN, LIMCH1, HCFC2, TMOD2, RAB3D, COL13A1, DCAF7, CAMK4, ACTR1A, COTL1, HMCN1, SCD5, ZNF480, ZBTB18, DHTKD1, MRE11, AFAP1L2, PAG1, RNF170, WNT5A, WDR7, TEX2, ATXN1, CAMKK2, PSD3, SSBP3, THSD4, PKNOX1, CLOCK, AR, P4HA1, NT5E, FNDC3B, BDKRB2, RUNX2, ATRNL1, PML, PXK, FGD6, PPP1R12A, LOC728392, FKTN, LRATD1, DLGAP4, RAVER2, MED14, ITGA4, PRKACB, APAF1, GBP1, SLC4A7, OXR1, EYA3, PEX3, OSBPL8, KLF12, PSTPIP2, PDE5A, ST3GAL5, TGFBR3, PLXNA1, SAMD4A, NUDCD3, IQCK, EEF2K, ARB2A, BNC2, GORASP2, EEPD1, DOCK7, KIAA0513, HEATR5A, SMAP2, MPI, ANTXR1, GALNT6, PDE11A, STK39, GLUD2, MAN1A2, SH3KBP1, TRAPPC14, DDAH1, RAB10, SUCLG2, CCDC186, STYX, PGM2, CALD1, NALF1, WDR47, TANGO6, STAG2, CACHD1, HS2ST1, SCAMP1, BAZ1A, ITGA6, OLFML2A, RPAP3, SCN3A, TRPA1, DLL4, NAALADL2, MAP9, PNKD, SLC66A3, TMEM26, DPYSL3, RTL10, DDX60, CZIB, ASCC3, PITPNM2, RECK, TRIM62, NIPSNAP3A, CAVIN2, HEMK2, H6PD, AFF3, PHTF1, MTHFD1, DGKQ, MYO18A, STXBP1, RASGRP3, TP53, SPTLC2, SNTB2, GSTM1, SSX2IP, GALNT7, VCL, PGM1, ZNF117, CHL1, LPP, CACNA1C, SH3PXD2A, ADAM19, RPP40, PLEKHG2, ADGRL3, STX12, USO1, LRRC17, EPN2, HIP1, GYG2, PRR5L, CTHRC1, DIPK1A, ACP2, PPIL2, KLHL29, GPR155, SEPTIN6, DYNLT3

Column: 10.1074_M116.733733_jbc.M116.733733-2.xlsx-miR-30_predicted_Targets-Down_24H
Caption: Supplemental Data
Genes (282): LIMCH1, TMEM87B, OPHN1, DOCK5, EEF2K, PPIP5K2, TEX2, PPAT, ATP7A, NRBP1, PLPP6, ZNF260, SYNPO2, CCDC142, STXBP5, PGM2L1, HERC3, SLC39A11, PPP1R12A, TBC1D1, MAP3K12, TNKS, ETNK1, APAF1, PML, DNMT3A, DHTKD1, DGKQ, AFAP1L2, RSAD2, MARCHF4, SMIM14, DOCK10, HCFC2, TENT5C, OSBPL8, MED14, DTWD1, PHLDB2, ZDHHC21, ZNF445, HIVEP1, METTL8, ANGPT2, CAND1, PRRG1, SSH2, NF1, CAVIN2, MICAL1, FBXO28, MAN1A2, EXOC6, RAB4B, TCAIM, NEK1, GPR180, STX17, IDH1, NALF1, STRIP1, PKNOX1, PSD3, SANBR, UPRT, TRIM13, PDE11A, BRWD3, LIFR, MYD88, WWTR1, TUBGCP5, DNAJC13, USO1, MRE11, GBP1, ATP2B1, DLGAP4, LDLR, MAP9, STIM2, DOCK4, TBC1D24, FKTN, SLC39A10, GJA1, KLF12, VCL, H6PD, TTLL7, ASCC3, CLOCK, NRK, TMTC3, LRATD1, MOB1B, LMO7, ITGA2, RTL10, ERLEC1, WDR36, KLF10, EYA3, ATXN1, NAV3, ELFN2, LRRC8D, PEX3, RASGRP3, KLHDC2, SNTB2, PRR5L, CAT, STAG2, CCDC14, MCTP2, PPIL2, NACC2, ANLN, HECW2, BDKRB2, EGFR, APBA1, JARID2, FAM219A, DACT1, NLN, CACHD1, RCOR1, TTC8, UACA, OXR1, ZNF480, SNAI2, PLEKHM3, PMPCB, SEC24D, HDAC5, PDS5B, AGO3, EPN2, RPAP3, TOGARAM1, MTSS1, WDR47, PGM2, FNDC3B, ZCCHC24, CUL4B, TFB1M, DNAH5, DIXDC1, WASHC4, PLXNA2, NT5DC1, FANCF, IL6ST, TOPBP1, CCN4, ATP11B, MGAT2, GPR155, ENC1, RPGRIP1L, TANGO6, MARCKSL1, DCAF7, SSX2IP, SLC5A3, VPS29, PPP1R12B, KATNAL1, WDFY2, NIPSNAP3A, ABR, HS2ST1, ATP11C, PM20D2, RASAL2, TRPA1, GLCE, C2CD2, MAGI2, VPS53, TRAPPC14, TRERF1, TP53, GORASP2, TACR1, DLL4, CDK6, CCDC186, TMEM168, CLCN5, KIAA0513, RAB3B, STAT2, CFDP1, KLHL29, TP53INP2, WDR7, RALGAPB, RASA1, ARHGAP29, ANKRD52, TRIM44, VAT1L, EPHB2, ST3GAL5, DENND4C, XPO1, RAB3D, SOS1, PREPL, NUDCD3, NAV1, HEATR5A, GALNT10, HYCC1, PAG1, ANO4, TMEM181, SAP30BP, RAB10, HECW1, PITPNM2, SH3TC2, SNX29, PTPN13, KATNBL1, SOX4, PDE5A, KIF3C, PARP9, FAM43A, RGL1, PGM1, KIF16B, PCDH9, PPP2R1B, FBXO21, AFF3, PLEKHG2, MYO18A, TRIM62, NOL4L, UFL1, ATOSA, MRTFB, GLRB, PRDM1, PDE6D, GBP3, PHTF1, FGD6, PIK3CD, PDSS2, DMXL2, MON2, DIPK1A, INSIG1, AGL, TRIM38, SLC4A7, ZFC3H1, HIP1, STC1, RBM43, DIP2B, HIPK2, TTC28, ZNF117, SCAMP1, LRRC8C, MPI, RALGPS2, AR, CALHM5, DDX60, APBB2, BAZ1A, MYO1E
